Gene lists read by software from the paper's tables and supplementary files (Rummagene). Names were converted to human gene symbols, whatever the organism studied; row order is not kept.

Genes (8): TP53 GAPDH IL1A IL1B TNFRSF1A MT1X EREG MMP1
Column: 40064_2016_Article_3734.nxml--Gene
Caption: volume being 20 μl. Primer pairs used for real-time PCR were shown in Table **1**  List of primers for RT-PCRTNFRSF1ATP53EREGIL1AIL1BMMP1MT1XGAPDH

Paper: PMC5133205
